Paper: PMC12547199
Source: Rummagene, which extracts columns of genes from supplementary tables. Genes are given as human symbols even where the study used another organism, and not in the table's order.

Column: mmc2.docx-0-Gene
Genes (7): GAPDH, ACE, BSG, SLC1A3, ACE2, SLC1A2, KLK1
